Paper: PMC11651173
Gene lists read by software from the paper's tables and supplementary files (Rummagene). Names were converted to human gene symbols, whatever the organism studied; row order is not kept.

Column: ACN3-11-3238-s001.docx-0-genetic_disorder
Genes (31): GRIN1, KMT2E, CSNK2A1, SETD5, HIVEP2, DYRK1A, CHD2, ASH1L, ANKRD11, ARID1B, FOXP1, SCN2A, DDX3X, MED13L, GRIN2B, AUTS2, SLC6A1, SYNGAP1, KMT2C, EHMT1, ADNP, CHD8, PACS1, PPP2R5D, PTCHD1, STXBP1, ASXL3, CHAMP1, SETBP1, HNRNPH2, CTNNB1

Column: ACN3-11-3238-s001.docx-1-genetic_disorder; ACN3-11-3238-s001.docx-2-genetic_disorder
Genes (57): DEAF1, MYT1L, CSNK2B, CHAMP1, SIN3A, DNMT3A, SYNGAP1, KMT2E, TRIP12, KDM6B, SETD5, PACS1, WDFY3, WAC, CHD8, AUTS2, ADNP, ANKRD11, FOXP1, MBD5, ASH1L, CHD3, PTCHD1, CHD2, EHMT1, GRIN1, SLC6A1, PPP3CA, ASXL3, ARID1B, SCN2A, NR4A2, TBR1, TLK2, KMT2C, DDX3X, STXBP1, CSNK2A1, CTNNB1, GRIN2A, VPS13B, IRF2BPL, GRIN2B, TAOK1, SETBP1, CUL3, PPP2R5D, HNRNPH2, MED13, ANK2, TANC2, KDM5B, HNRNPU, MED13L, HIVEP2, PPP2R1A, DYRK1A

Column: ACN3-11-3238-s001.docx-3-genetic_disorder
Genes (49): SETBP1, AUTS2, CTNNB1, PPP2R1A, GRIN2A, GRIN2B, HNRNPU, DDX3X, VPS13B, KMT2E, TANC2, CHD3, CHD2, MED13L, TBR1, HNRNPH2, DNMT3A, PTCHD1, SYNGAP1, FOXP1, STXBP1, MBD5, IRF2BPL, KMT2C, SIN3A, CSNK2A1, ANKRD11, ADNP, MED13, CHAMP1, SCN2A, KDM6B, CUL3, ASXL3, EHMT1, TRIP12, ARID1B, HIVEP2, TLK2, CHD8, WAC, DYRK1A, PACS1, NR4A2, SETD5, SLC6A1, PPP2R5D, ASH1L, GRIN1
